Paper: PMC6143537
Gene lists read by software from the paper's tables and supplementary files (Rummagene). Names were converted to human gene symbols, whatever the organism studied; row order is not kept.

Column: 41598_2018_32236_MOESM5_ESM.xlsx-Up-regulated-Unnamed_6
Caption: tumors (n = 18), ovarian metastases (n = 11), and liver metastases (n = **5**)  Supplementary Table S5
Genes (15): GSTT2B CHMP5 CALU NCSTN SAP18 C19orf25 PSMD8 DPY30 GSTM2 EIF4B TMED7 CNTFR EIF3G PSME2 FABP6

Column: 41598_2018_32236_MOESM5_ESM.xlsx-Down-regulated-Unnamed_6
Caption: tumors (n = 18), ovarian metastases (n = 11), and liver metastases (n = **5**)  Supplementary Table S5
Genes (6): S100A8 DSP LGALS7 SS18 INA PRPH
